Paper: PMC7242345
Source: Rummagene, which extracts columns of genes from supplementary tables. Genes are given as human symbols even where the study used another organism, and not in the table's order.

Column: 41467_2020_Article_16162.nxml--CYP2J2
Caption: dissociated to the single-cell level, separated into viable CD45-negative and CD45-positive cells followed by **1**  Examples of lineage genes used for analysisCLDN3KRT6BDESS100A8TUBB2B
Genes (12): ACTG2 CD274 CD44 CHGA CLDN4 CRTAC1 DSC1 KRT20 MSI1 MSN PGM5 ZEB1

Column: 41467_2020_Article_16162.nxml--ERBB2
Caption: dissociated to the single-cell level, separated into viable CD45-negative and CD45-positive cells followed by **1**  Examples of lineage genes used for analysisCLDN3KRT6BDESS100A8TUBB2B
Genes (13): CDH1 CDH3 CHGB CNN1 CTSE DES DSC2 KRT5 KRT7 NR3C1 PDCD1LG2 PLEKHG4B ZEB2

Column: 41467_2020_Article_16162.nxml--ERBB3
Caption: dissociated to the single-cell level, separated into viable CD45-negative and CD45-positive cells followed by **1**  Examples of lineage genes used for analysisCLDN3KRT6BDESS100A8TUBB2B
Genes (12): C7 DSC3 GNG4 IDO1 KRT1 KRT8 MYH11 PADI3 RPSA SCG2 SNAI2 VIM

Column: 41467_2020_Article_16162.nxml--FGFR3
Caption: dissociated to the single-cell level, separated into viable CD45-negative and CD45-positive cells followed by **1**  Examples of lineage genes used for analysisCLDN3KRT6BDESS100A8TUBB2B
Genes (9): ALDH1A1 CXCL11 DSG1 ENO2 KRT14 MFAP4 PEG10 PPARG SNAI1

Column: 41467_2020_Article_16162.nxml--FOXA1
Caption: dissociated to the single-cell level, separated into viable CD45-negative and CD45-positive cells followed by **1**  Examples of lineage genes used for analysisCLDN3KRT6BDESS100A8TUBB2B
Genes (9): COMP DSG2 KRT16 L1CAM PGM5 RND2 SYP TWIST1 XBP1

Column: 41467_2020_Article_16162.nxml--GATA3
Caption: dissociated to the single-cell level, separated into viable CD45-negative and CD45-positive cells followed by **1**  Examples of lineage genes used for analysisCLDN3KRT6BDESS100A8TUBB2B
Genes (9): APLP1 DSG3 FLNC FOXC2 KRT5 NCAM1 SAA1 SGCD UPK1A

Column: 41467_2020_Article_16162.nxml--GPX2
Caption: dissociated to the single-cell level, separated into viable CD45-negative and CD45-positive cells followed by **1**  Examples of lineage genes used for analysisCLDN3KRT6BDESS100A8TUBB2B
Genes (6): ACTC1 CDH2 KRT6A S100A7 SOX2 UPK2

Column: 41467_2020_Article_16162.nxml--KRT18
Caption: dissociated to the single-cell level, separated into viable CD45-negative and CD45-positive cells followed by **1**  Examples of lineage genes used for analysisCLDN3KRT6BDESS100A8TUBB2B
Genes (5): CLDN3 DES KRT6B S100A8 TUBB2B
